Gene lists read by software from the paper's tables and supplementary files (Rummagene). Names were converted to human gene symbols, whatever the organism studied; row order is not kept.

Genes (905): SKIC3, ARL5B, UBTD2, LGALS8, BIRC3, CLCC1, TBCA, SACS, ANKRD44, FAM199X, TDRKH, UPF2, ZNF100, TBCEL, POC1B, NKIRAS1, NRDE2, RWDD4, USP34, TAPT1, VPS45, ARMC2, ZNF28, ELK3, RMI1, PRKCI, ACSL3, GPALPP1, USP53, FUT1, LSM5, ATE1, USP8, SEL1L, PPARA, DPH3, ARID4A, KLHL32, IFT80, MOB4, ARF4, ELOA, KBTBD2, ARHGEF6, AIMP1, ARL1, ZC2HC1A, ZC3H13, CLASP2, ACAP2, DPY19L4, PIP5K1B, CENPN, POLK, TYW5, ETFRF1, QSER1, QKI, SLC22A15, HAL, PSIP1, USP33, UQCRB, MCM10, RECQL, SLC25A16, ELMOD2, USP31, RAD21, ATP2C1, MYB, DENND5B, HAUS3, ACTR2, JARID2, GLIPR1, ATAD2B, SAR1A, RPE, ASF1A, MORC3, EIF4E, NR1D2, RAB6A, IPO11, MRPS10, PIGF, MTHFD2, WDR25, CTNNAL1, MACO1, STAG2, STAP1, ZFP69, ARL5A, SLC35A3, MOSPD2, TMF1, TNPO1, TMX3, CARD8, SLC35A1, TAF12, APLF, TPM1, RTN3, ZW10, ACER3, SSX2IP, APC, HEATR5B, ABL1, RP2, ATP13A3, PAQR3, PKIA, MAGI3, SINHCAF, RBM12B, SMNDC1, CHD9, PMCH, TTC19, TIMM8A, UNC13B, GABARAPL1, NDUFAF2, XPO4, CNEP1R1, CHD6, CEP295, GABPA, GALNT12, COPS3, CSRNP2, SP3, AGTRAP, ZNF451, ZNF724, RIOK2, FANCF, RBL1, ANKRD28, TERF1, CAB39, ADAM22, PPFIBP2, TXNDC12, C7orf25, ARFIP1, SLMAP, MSL3, SPDL1, ATAD1, CHD1L, CNTRL, CDK5RAP2, CWC22, ZNF85, USP48, USO1, TBC1D23, TOP6BL, MAP3K20, ESCO1, PDE7A, MORF4L1, BUB1B, VPS35L, HEATR6, G2E3, CD99L2, S100PBP, ZNF24, DNAJC18, GLCE, UTP23, YME1L1, USP37, YIPF5, C2CD5, CTDSPL2, USP9Y, KDM5A, CDC40, HLCS, TWF1, PIGK, HMGB3, ZFAND6, MAK16, IBTK, PIGN, ZC2HC1C, ANO10, ENPP4, NOVA1, CHST15, DIPK1A, PNPT1, TRIM44, ANKRD42, SNX13, RMND5A, HLTF, ZC3H12B, AKAP9, FBXO43, TMEM69, KRAS, ZNF440, TPD52, BRWD3, GCC2, RIMS2, AKTIP, NFATC3, GMNN, PANK2, GDAP2, NIPBL, ERI1, THAP6, CDIN1, GNPTAB, CYCS, ZNF678, SPTLC1, KIF2A, ZBTB38, PLS1, SCFD1, SANBR, TMPO, SUB1, SFXN2, SDCBP, CSE1L, PALS1, GPSM2, CGRRF1, CRYZL1, RTF2, BAG5, COQ7, CCDC171, SYK, DRAM2, ZNF675, PSME4, ABI2, DSN1, ERCC5, NEDD1, CEP83, FASTKD2, CD38, DBF4, CASP8AP2, DCLRE1A, CDV3, TRMT2B, ZNF770, CCDC18, RRAGB, CHST10, STK38L, BDP1, AZIN1, CTTNBP2NL, ZKSCAN1, CCT4, OSTM1, ARHGAP11A, FAR1, TUBGCP5, POLE3, ARVCF, METTL25, MAP3K7, INTS13, SLC35F6, LCOR, RB1, METTL9, ZNF844, CCDC77, MAGED2, NCK1, BTN2A2, MTMR6, WDR44, C1GALT1, XPA, FNIP2, BCL10, INTS8, MCOLN2, NAA16, KIF11, CEBPZ, PARN, RFK, SAMD12, PPFIBP1, PNISR, NARS1, DCLRE1C, LIN9, H3-3A, SGCB, HSDL1, FAM76A, SRPK2, MIGA1, RNGTT, THOC2, PTPN2, ZMYM5, MTBP, COPS2, PHKB, RHBDD1, CHD1, RPS6KB1, GNA13, ARHGAP26, TMTC3, TTYH2, CACUL1, USP13, PTPN4, ZNF92, MSH3, RTF1, CLIP1, DDX42, PACC1, C3orf18, MCM6, TADA2B, IKBIP, ZNF439, GTF3C3, ZNF761, RAB3IP, SDHC, USP16, TRUB1, SCAMP1, GAREM1, FANCC, NGLY1, CEP41, AP3M1, NSA2, LRRC57, NCAPG, NBAS, PPP2R1B, ZNF23, MCM8, ATRX, WDR76, RUBCNL, AP1S2, SACM1L, SLC33A1, KCTD7, SERAC1, ENPP5, KLHL13, RTN4IP1, TTC8, RWDD1, CEP78, SPICE1, EDRF1, MEX3C, CNST, HEMK2, RUMY4, TRAM1, PIK3C2A, SMARCAD1, CBFB, MYBL1, HTATSF1, KANSL1L, MYO1D, HYCC1, HAUS6, AP5M1, SPATS2L, OSBPL11, ATP2B1, TAB2, MRE11, LSM1, TPP2, TRAPPC13, YWHAZ, TPMT, MTNAP1, LRIF1, CAPZA2, TBK1, ZNF714, DIS3, DHFR, RAB23, SEC22A, ALDH3A2, STIL, CKAP2L, ATP6V1C1, DHX40, ZGRF1, SPDYA, IMMT, RHEB, EFHC1, SPIN1, CEP63, CLIC4, RELL1, ZNF275, SUZ12, ATP6V1G1, COPZ1, LIN7C, PICALM, KLHL5, GSTCD, PLXNC1, STK24, LNPK, RNASEH2B, ZNF564, UNG, DIMT1, ZNF138, PSMD5, ARL13B, METAP2, DPY19L1, BTK, VIL1, CYP2U1, DIAPH2, TMEM135, MNAT1, JRKL, NUB1, ZSCAN25, DIS3L, PGRMC2, SEMA4F, IKBKE, ZNF518A, RLIG1, EPB41, DIAPH3, PPHLN1, TFDP2, ZC3H6, TCF4, UBR3, SEC61A2, ZKSCAN8, CYTH3, ARID4B, MICU2, BFAR, MTREX, USPL1, MAP4, HOGA1, ABCA5, PTCD2, FASTKD3, EIF3E, NME7, PNPLA8, NEMP1, WDR5B, GRAMD1B, FAM111B, ARL6IP5, USP45, KDM7A, FIP1L1, ZNF611, BBOF1, MRPL18, SGK3, IFT38, GAR1, CBR4, CDC5L, LAMP2, SPTY2D1, ASPM, MED23, UGDH, DCUN1D4, CTR9, ARFGAP3, USP14, ZNF443, CNOT6, DNAJC10, GPD1L, E2F3, SAR1B, SAXO6, ASPH, INPP5F, OTUB2, BET1, XRN1, SLC38A2, KANSL2, SENP5, DNAJC19, CIT, FBXO5, MDM2, LDAH, CDYL, RTTN, PTPN22, OGT, NUF2, ACRV1, WWC1, ZNF33B, FBXO9, TBCK, PPP4R2, RAD51C, IL17RB, CCT6A, CASP8, DNMBP, NR3C2, USP28, INTS10, WASHC5, E2F7, AP3B2, HACD2, KIF20B, APPL1, UGP2, LEPROTL1, MTIF2, SAMHD1, SGO1, ARL2BP, G3BP2, GTF2H3, RREB1, ZNF248, HIF1A, OSBPL9, ECHDC1, PHAX, SUCLG2, RNASET2, CD47, BBX, CHM, FDXACB1, GATM, INPP4A, YIPF6, LCORL, PALLD, BNIP2, LTN1, RAE1, TPRKB, CALU, CDK14, PCMTD1, MED12L, ZNF507, ZNF664, LMAN1, ATF7IP2, GALT, EEIG2, ABHD6, QTMAN, SMAD5, TCF12, COPB1, HCFC2, CEP192, DPP8, VCF2, SPAST, TVP23B, ZNF273, ZNF763, CEP128, PEX13, DRG1, CHCHD7, MIER1, OXR1, EXOSC2, UBXN2B, TOMM70, ZNF621, PRIMPOL, CDKN1B, ZNF254, MAP3K2, WHR1, RWDD2B, RC3H2, GTF2I, MCMDC2, ZNF528, LPIN2, POLD3, SDE2, CARF, METTL21A, SYNE2, APAF1, UBN2, CDCA7, STXBP5, MINDY3, RLIM, CYRIB, GOPC, DNM1, PIK3CB, RBM25, MBNL2, LCLAT1, CLHC1, LINS1, MASTL, ZNF721, GOLT1B, HSPH1, RABEP1, CCNT2, ZNF211, LUC7L2, BLOC1S6, KIF13B, PPP2CB, BORCS7, RICTOR, EYA3, KPNA5, STAG1, KPNA3, TAF2, C5orf24, SBF2, ZXDB, MBTD1, ACTR10, ARPC3, GNL3, CLCN3, CYFIP1, USP12, PUS7L, CWC15, DEK, ATG14, PHIP, CIRSR, KPNA1, G3BP1, IFT88, ZNF107, SLAMF6, KLHL8, NUP153, ZNF431, POGK, TGOLN2, RFC1, RGL1, EXOC6B, TRIM23, KIF14, SETX, NHLRC3, DNAL1, SLF1, HARBI1, RSU1, BBS7, CCSAP, GOLPH3L, TIMM21, PJA1, UBAC2, TATDN3, PTCD3, MPHOSPH9, TRAPPC8, AGL, DDX52, ARV1, TRMT6, TTC21A, RFX7, ZNG1B, RPRD2, WDHD1, BLZF1, BRIP1, PLK4, ALKBH8, BTBD7, TRAPPC11, CERKL, ZNF83, PREPL, CCDC82, ITSN1, FAM76B, MOCS2, MAP2K6, WBP1L, BCLAF1, ETV6, ATP11B, ARL15, NCBP1, DEGS1, ENTPD7, PHF6, PIK3R1, NSD3, UBE4A, HERC4, MMS22L, OOEP, LARP4, CCSER2, SLC35A5, ZWILCH, SRP54, SERINC5, CFAP184, PHC2, UFL1, SLC12A6, HIBCH, DET1, SCML2, SLC25A46, RNF8, RSRC2, RHOT1, APBB2, BAZ1A, NSL1, ABRAXAS1, RIMOC1, FAM135A, HIVEP2, MANEA, LYRM7, ZNF33A, GTF2H5, THADA, SUPT7L, VPS4B, ZNF600, LUZP1, MFSD8, TRMT1L, CHRNA6, ZNF652, HELLS, ANKRD46, RCN2, GCC1, SLC5A3, CDC73, CREBRF, TMEM156, CKAP5, DHX57, PIKFYVE, IRF6, TMEM218, KIZ, SENP6, PPP1CC, DDX43, OAS2, BTN3A1, SLC35D4, GNPNAT1, TRAK2, HNRNPA1, CCNYL1, MSL2, PPP3CB, NHLRC2, CDC27, C2orf15, ZKSCAN2, NT5DC1, CGN, SLC16A7, POC5, UBE2V2, CEP57L1, DCUN1D1, MINDY4, TYW1, EPB41L2, ADD3, FCF1, EPN2, STK33, SEC23IP, AP3B1, CUTC, LTBP1, CDC42SE2, GOLGA5, POMP, RAD54B, ZNF680, FAM149B1, NFXL1, BCLAF3, TARS3, ABAT, RRP15, TRMT13, UBA6, WEE1, PUS7, BACH1, DNAJC27, GALNT1, AEBP1, PAPOLB, ZMYM4, KYAT3, CFAP36, WASHC4, ETS1, ADAM10, LRRC37B, RAD9B, PHF20L1, TMED2, MIER3, NAPEPLD, ZNF561, BBS10, NEMF, EFR3A, CCNC, C6orf62, SESTD1, PDCD4, NUP98, GMCL1, CHORDC1, RBM18, CHEK2, SLU7, DENND4A, VAMP3, GOLM1, TLR10, RAB11FIP2, SPMIP4, ARHGEF25, UBL3, SLC15A2, RPS6KA5, OSBPL2, PPP6C, RINT1, YTHDC2, BZW2, PAPOLA, LRRFIP1, CEP97, CD63, SASS6, RAPGEF2, ZNF623, MATR3, SLF2
Column: supp_gkr042_S3.xls-bothIsoGeneEnrichRegion_0_7-Gene_ID
Caption: Supplementary Data

Genes (525): WDR7, KCTD9, LSM14A, SLC4A7, FAM3C, TCFL5, DDX3Y, NSMF, PIK3CG, ELF2, VPS13A, MALT1, HCN3, PARP12, ERGIC1, MAP9, FCRLA, SOD1, SMARCE1, CLINT1, ECT2, WTAP, PDE12, GNL1, MRPS15, GABBR1, VAPB, SNRPG, GPR160, KMT2E, LRP8, ITPR1, PRNP, PEG10, ZC4H2, INPP5D, DDX24, XPNPEP1, SIAH1, UBR2, UBQLN1, USP30, POLDIP3, ARHGEF7, FCHSD2, GLCCI1, CAP1, ILF3, TADA3, STIM2, LPGAT1, NOTCH2, CREM, HJURP, HERC3, CEP170, NOLC1, MTR, MRS2, SHQ1, AGO4, SECISBP2, KDM4C, BUB3, CRLS1, RNF146, RPSA, SYPL1, SEC22C, RAB2A, CREB1, LAPTM4A, WDFY1, PHC3, FBXO10, ERCC6, DENND1B, PRPF38B, SP1, NIPAL3, PEA15, SNRPA1, TTC7A, USP54, RSRP1, ATP5F1C, PRR29, FNTA, DDX27, CEP135, RNF41, PPFIA1, KCTD3, ATIC, BCL11A, AUTS2, ACO2, ALDH9A1, ABHD2, PSMD1, USP25, DOCK9, WDR33, NR1H3, ZBTB10, BSDC1, ING3, FBXL20, FOXP1, ATP5F1A, AGFG1, RAB30, RBM39, ING4, ZNF341, WDR45, RUMY2, EIF5A2, TSPAN14, IFT57, SETD6, AUH, PIGS, ESD, DCUN1D2, MITD1, ADNP, RBAK, ATG3, IFNLR1, ELF4, TADA1, PATL1, INSIG2, DAP3, TAGAP, GPN2, UBE2D3, MAPK10, LYSMD3, DDX18, MBNL1, STT3B, PLCG1, CHTOP, CCDC183, PACS2, ITGB3BP, RNF111, ZMYM2, SDC3, KIDINS220, LANCL2, ANLN, TFRC, NCF2, NCAPH, BAG1, NUP188, ASXL1, ARHGAP18, ELF1, PIERCE1, RAB1A, ACTR8, HDAC4, NXPE3, ZFP64, AFDN, POC1A, SEC63, DMTF1, HBP1, ZNF44, TMEM183A, TAGLN2, RANBP10, BRD1, SPATA2, STXBP6, SPECC1L, IDH1, ST3GAL5, TUT1, TRIM24, WAC, HDLBP, NABP2, MAP4K3, PTPRA, PDHA1, TYW3, PROSER1, MRPL22, GPATCH2, PGAP2, PTEN, ERMP1, ANKMY1, U2AF1, TATDN2, SLC35F5, PUM2, PAN3, FGGY, MRPS27, LACC1, ARL6, RALGPS1, CASP9, SLC39A10, IP6K2, FBXO11, SRCAP, ELMO2, C19orf12, COL9A3, KDM1B, PSMD6, DDX17, FYRD1, JADE1, KCNQ5, POLL, HMGN2, USP9X, XIAP, PITPNB, SUMF1, CIP2A, HNRNPU, TLK1, TMEM59, ETNK1, HLA-F, SERINC1, NABP1, MARF1, PPP2CA, SIRT1, CYFIP2, NICN1, NBPF3, EIF5A, FANCD2, ATAD3A, KIAA0319L, INTS3, TBC1D14, NDEL1, PHKA2, TRIM27, DIP2A, KBTBD8, TRIM62, MAPK7, RBM26, RCHY1, RNF19A, HNRNPA3, NAA15, NPHP3, PSMD14, FAM161A, POLR3A, NF1, DPYSL2, RCBTB2, GRHL1, ASB6, ME2, CFAP20DC, MBNL3, YWHAE, PPM1B, DELE1, FGFR1OP2, SLC25A43, NNT, CHD8, SF1, TGFBR2, KDM3A, TBC1D8B, AOPEP, CHD7, HM13, EIF2B5, RC3H1, MED25, UBE2A, STXBP1, TIAL1, RNF123, WSB1, VTI1A, DESI2, AMT, MRPS14, EXOC7, TTC21B, BCORL1, ATP11A, GIT2, SPRTN, SLC25A51, TRIM7, CD52, MTF2, TMA7, GYG1, SLC19A1, ZSCAN21, BCAR3, NFS1, RAD1, ARID2, UBE2J2, SEMA4A, GAB3, VCF1, ZBTB18, DDX31, SYF2, SLC25A36, GP1BA, TRPC4AP, TAF4B, UPRT, YPEL5, DHX36, GANAB, NBPF1, NR4A1, RUNX1, KANSL3, DHX30, DLD, PALD1, ANKRD10, CNOT1, MAP4K4, NDUFB5, FAAP20, GCNT1, CEP89, PLEKHA1, U2SURP, STAT1, TRNT1, KDM5D, POGLUT1, CLEC2D, ROCK2, TCAIM, ZNF160, EHMT1, EMC1, GTPBP8, PAPOLG, NFATC2IP, ATG2B, POLR2B, ZNF644, NAA50, CSNK1A1, CSF2RB, MYCBP2, INSIG1, CHCHD3, FARP2, CELSR2, DUSP14, UHRF2, PGGHG, ZNF12, NPR2, KAT6A, THOC5, TMEM245, ABCD3, EXOG, BRWD1, PRKAR1A, ABITRAM, RBM45, RBM5, STPG1, PCNX2, DYRK3, KIF3A, DKC1, RNASE4, SOS1, FEZ2, MRPL10, MYD88, CHAF1A, ACP3, WIPF1, TARBP1, USF3, SIRT5, RUMY1, PRRC1, ZNF789, MON1A, KMT5A, SMARCA4, ZNF786, SLC16A1, TMEM67, ATP5PO, IRAK4, NCALD, NFYC, NDUFAF7, PPP1R2, EZH1, LRRFIP2, ALAD, RIF1, PPM1A, MPV17, NEK2, PRDM15, VEZT, NFE2L2, NOP58, MECR, AP1AR, CNOT6L, KATNAL1, UBR4, PRPF40A, COMMD4, ARRB2, BARD1, KIF24, MACC1, ZNF845, STX7, SLC25A40, ZFAND5, TM9SF3, ORC4, CAMTA2, RFC5, KANSL1, FHIP2A, RABGAP1, FYTTD1, STAMBPL1, EMSY, WRNIP1, NME4, PI4KB, OPA1, EBF1, SLC39A8, FUBP1, ACTL6A, ST6GAL1, LDLRAP1, USP1, TNRC6A, CBFA2T2, RNF103, RAP1GDS1, NIN, XRRA1, CCDC122, RNF149, RIT1, DENND1A, SLC2A11, GOLIM4, DHX9, CSRP1, NFIA, RAP1B, OGA, CUL3, SUFU, QRICH1, PPIL2, CDK12, RBM17, ATXN10, ANKMY2, SEL1L3, TIPARP, EPM2A, LENG8, DNAJC1, ZNF638, SF3B1, ESYT2, PSTK, MPPE1, PRPF38A, ACSL5, TIA1, EMC3, AP1B1, WASF1, CPNE1, BCL6, WAPL, SMC6, FXR1, CXorf38, ICOSLG, SELENOT, LILRB1, KDM2A, DDHD2, PER2, FNDC3B, TWF2, MFF, REV1, GATAD2A, UBE4B, ZBTB14
Column: supp_gkr042_S3.xls-isoUnique_ifDominant_prop_0_7-Gene_ID
Caption: Supplementary Data

Genes (828): XRN1, GTF3C3, CTR9, DCLRE1A, SGO1, BBOF1, ZNF621, PCMTD1, CTDSPL2, FAR1, CYP2U1, TMTC3, LMAN1, ATE1, UBE2V2, GLIPR1, ARFIP1, MTBP, JRKL, WDR44, KYAT3, ACTR2, OXR1, SSX2IP, LRRC37B, G3BP1, NME7, CDK5RAP2, TRAM1, C3orf18, STAG1, SBF2, PHC2, CLIC4, DPP8, GSTCD, BBS7, FAM199X, CREBRF, CEBPZ, CYFIP1, CHD1L, HNRNPA1, TIMM8A, HMGB3, MFSD8, MTHFD2, ATP2B1, LEPROTL1, CAPZA2, LDAH, ZNF714, MIER1, PREPL, ATP11B, WDR25, TERF1, HAUS3, DEK, CDKN1B, TMF1, MSH3, KPNA5, EPB41, ARL6IP5, TOP6BL, UBN2, ZNF440, ABCA5, GLCE, MIER3, UBTD2, SASS6, DHX57, CD47, UBR3, NOVA1, APBB2, MAGED2, OAS2, DDX43, UNC13B, TRAPPC13, AP3B1, PIK3R1, WDHD1, USP31, NSA2, ZNF100, QSER1, TTC21A, TMEM69, CEP83, KBTBD2, PLXNC1, LSM5, CASP8, UQCRB, SLF2, DNAL1, BCLAF1, YWHAZ, CKAP2L, YME1L1, ANKRD42, NEMF, SAR1A, PPHLN1, MAP3K20, PICALM, RPS6KB1, STAP1, HLTF, RAD9B, STK24, GALT, HEMK2, CRYZL1, NFATC3, NR1D2, AGTRAP, NARS1, TRUB1, MIGA1, SYNE2, ADD3, UBE4A, PTCD3, DNAJC19, HELLS, RUMY4, ATAD1, IBTK, GPSM2, GPD1L, SINHCAF, USO1, FANCC, SCAMP1, RAD54B, HIF1A, CNEP1R1, NEMP1, PSME4, ELK3, BCLAF3, XPA, SPDL1, GOLGA5, USP48, ATRX, C5orf24, TWF1, LCOR, GNL3, CNST, SFXN2, PTCD2, ZNF451, MEX3C, ZNF507, CLASP2, ZNF273, TGOLN2, DIMT1, ZNF564, CACUL1, CCNC, SUPT7L, CHD1, ABL1, NEDD1, BZW2, PTPN22, PPFIBP2, NUB1, ARL15, TRIM23, ZNF85, IFT88, MCM10, CKAP5, ERI1, LUC7L2, HIVEP2, ZNF431, TCF12, STK38L, GNA13, ASPM, KLHL32, CNTRL, OTUB2, TYW1, APPL1, LAMP2, MINDY3, AP5M1, ZNF761, ARHGAP11A, DNMBP, CCSER2, NHLRC2, TAB2, IKBIP, SRPK2, RNF8, CYRIB, CEP41, IRF6, SLC38A2, LIN9, CEP63, GRAMD1B, ZNF763, OSBPL11, ELMOD2, AGL, RP2, IMMT, IPO11, MAP2K6, SLU7, TRMT13, FASTKD2, THADA, ATP6V1G1, ATP13A3, RBM18, RBL1, NBAS, ZWILCH, SLC16A7, MCM8, DENND4A, TAF12, CYCS, FAM111B, SLC35F6, ZNF652, METAP2, CHM, HTATSF1, ZFP69, SEMA4F, FCF1, RMND5A, LTBP1, SPMIP4, PIK3C2A, SLC12A6, LPIN2, GABPA, WWC1, SERAC1, KLHL5, USPL1, CNOT6, TOMM70, TRAK2, SNX13, OSTM1, SANBR, NRDE2, TDRKH, UGDH, SMAD5, DPY19L4, ZNF33B, WASHC5, ZNF518A, POLK, PUS7, DCUN1D4, DHFR, ZNF611, GCC2, RBM12B, ZC3H13, PHF20L1, TPMT, TBK1, NDUFAF2, ZNF275, ARL1, ZNF623, RAB3IP, PPFIBP1, ARHGEF6, ZKSCAN8, METTL25, CCT4, MBNL2, INTS13, TARS3, ABRAXAS1, SEC22A, ZNF770, SDE2, RRP15, NT5DC1, RHOT1, RHBDD1, HSPH1, SAMHD1, ATAD2B, UPF2, CDV3, RNGTT, TRMT6, TPRKB, MED23, LINS1, UTP23, ACTR10, FDXACB1, NSD3, CDC27, STAG2, KDM5A, CWC22, ZC3H12B, MICU2, COQ7, TRMT1L, IFT38, BTN2A2, RWDD2B, SPTY2D1, TLR10, USP28, MOB4, SLC5A3, TMEM135, ARFGAP3, CEP57L1, SLC22A15, PIGF, ANKRD44, NAPEPLD, SPAST, TMX3, HAL, AIMP1, ETV6, NCBP1, HEATR5B, PUS7L, SGCB, NIPBL, KCTD7, DNM1, SEC61A2, DEGS1, ARL5B, ZMYM5, BNIP2, RPS6KA5, C7orf25, SRP54, ZNF107, DIS3, INTS8, SLF1, ENPP4, WEE1, BLOC1S6, BDP1, LCORL, POC1B, PGRMC2, SP3, ARID4A, UBXN2B, UFL1, MBTD1, RICTOR, VPS35L, PPP3CB, MANEA, FBXO43, RIMS2, ZNF83, EFR3A, UGP2, RGL1, SETX, CDYL, ABAT, ZNF24, MRPS10, CTNNAL1, SENP6, PRIMPOL, SUZ12, YIPF6, CEP295, ZNF844, BIRC3, CDC5L, GOLM1, FIP1L1, PJA1, ESCO1, CDC42SE2, TMED2, IKBKE, ASPH, MAP3K2, ZNF561, METTL21A, RTN4IP1, UNG, AKTIP, ZNF28, CARD8, LYRM7, THAP6, COPS2, AP3M1, CCDC77, ERCC5, CCNYL1, OSBPL2, KIF14, TBC1D23, ZKSCAN2, KANSL1L, RCN2, LRRFIP1, ARHGAP26, SCFD1, PPARA, POLD3, RIOK2, GMNN, SMNDC1, BFAR, NAA16, EIF3E, C2orf15, MAGI3, HERC4, CLCC1, ALKBH8, ZMYM4, RLIG1, HLCS, ARPC3, SAR1B, EPN2, UBA6, AKAP9, MASTL, FUT1, BTK, ZNF439, PHAX, ZNG1B, DIS3L, NHLRC3, BBS10, GPALPP1, ZNF138, ABHD6, CEP97, CEP78, CALU, SLC35A1, USP34, AP3B2, MAK16, CCDC82, DBF4, MOSPD2, TBCK, S100PBP, MORC3, CBFB, ZNF254, RMI1, LSM1, RPRD2, LRIF1, SLC35A5, PALLD, E2F7, GOLPH3L, SAXO6, RIMOC1, OSBPL9, MYB, C1GALT1, PPP4R2, MINDY4, TMEM156, ACAP2, VPS4B, KIF11, PNISR, VCF2, MORF4L1, RREB1, ALDH3A2, TYW5, PKIA, NFXL1, ABI2, RFX7, ATP2C1, TPP2, DIAPH2, CCT6A, TBCA, RRAGB, ZNF211, RSU1, MSL3, GTF2I, PAPOLB, SPIN1, BUB1B, CWC15, BRIP1, DRG1, CENPN, USP53, FNIP2, SACS, MCOLN2, RBM25, GOPC, PSMD5, APLF, GALNT12, CLHC1, DCLRE1C, QTMAN, RAD51C, PDE7A, BTN3A1, BCL10, RSRC2, CFAP36, TAF2, INPP5F, TTC8, PPP1CC, CCSAP, CDC40, RB1, HCFC2, HOGA1, PARN, COPB1, TVP23B, PAPOLA, PALS1, SEL1L, FAM76B, BRWD3, TADA2B, ZNF600, DNAJC10, CARF, TTYH2, BLZF1, LARP4, CBR4, RAB6A, DPY19L1, MDM2, TBCEL, RAE1, LGALS8, EXOC6B, ELOA, CCDC18, EIF4E, ZNF92, TUBGCP5, KPNA1, RUBCNL, ANO10, PIK3CB, SENP5, HIBCH, TNPO1, ARID4B, CSE1L, AP1S2, POLE3, PMCH, PPP2R1B, SDHC, RTF1, BBX, FBXO9, POMP, TRMT2B, ENTPD7, CLIP1, TMEM218, HYCC1, SPICE1, CD38, YTHDC2, BORCS7, FAM76A, NSL1, RINT1, MED12L, LRRC57, MATR3, SACM1L, UBL3, CLCN3, CHST15, RWDD4, VAMP3, LCLAT1, TIMM21, ZNF678, CASP8AP2, ANKRD28, SLC15A2, DIPK1A, RFK, ZC2HC1A, RC3H2, KPNA3, LIN7C, ECHDC1, HAUS6, XPO4, EDRF1, PEX13, BTBD7, G2E3, SLAMF6, ZNF680, USP45, SCML2, RABEP1, ZNF528, METTL9, SAMD12, SLC25A16, SLC33A1, FAM135A, DRAM2, NR3C2, GMCL1, GDAP2, LNPK, MCMDC2, NCK1, WDR76, CFAP184, SLC35A3, ADAM22, PIKFYVE, DET1, KIF2A, GALNT1, ACRV1, DNAJC18, MTIF2, KLHL8, SPATS2L, ARL5A, CHRNA6, ARV1, ASF1A, PIP5K1B, ARL2BP, RAPGEF2, C6orf62, ZNF33A, PDCD4, GTF2H3, MNAT1, GTF2H5, IL17RB, E2F3, CHD9, ZC2HC1C, GAREM1, DIAPH3, CEP192, CGN, SPDYA, ZC3H6, TAPT1, STK33, MMS22L, SDCBP, FAM149B1, PIGK, RECQL, NUF2, SUCLG2, C2CD5, KIF13B, CIT, ETFRF1, HACD2, PHF6, CUTC, NGLY1, TRIM44, KIF20B, WASHC4, MRE11, CD99L2, KRAS, SMARCAD1, GNPTAB, WHR1, FANCF, RPE, DENND5B, CTTNBP2NL, KIZ, QKI, CDCA7, ACER3, RHEB, RAD21, ARL13B, PACC1, MACO1, CDIN1, MOCS2, USP16, ZNF675, NKIRAS1, WDR5B, VIL1, OOEP, UBAC2, NUP153, LUZP1, TRAPPC8, BAZ1A, NCAPG, CCNT2, ITSN1, ZNF443, ZW10, TATDN3, ZNF724, RTTN, ZNF721, FASTKD3, ATP6V1C1, THOC2, MAP4, CHST10, ATG14, RAB23, VPS45, USP33, CIRSR, PTPN4, MTREX, BET1, LTN1, CHD6, PHIP, PAQR3, PANK2, DDX42, TCF4, DPH3, AZIN1, HARBI1, PLS1, MAP3K7, CAB39, RFC1, TTC19, PSIP1, BACH1, SUB1, RNASEH2B, CERKL, G3BP2, PLK4, ZSCAN25, POGK, APAF1, ANKRD46, GABARAPL1, DHX40, USP9Y, PTPN2, ZKSCAN1, RNASET2, INTS10, WBP1L, SGK3, SYK, PPP2CB, CGRRF1, ZXDB, RELL1, GOLT1B, EPB41L2, ARMC2, SLC35D4, ATF7IP2, GCC1, CD63, CSRNP2, SKIC3, EEIG2, GNPNAT1, STIL, MYO1D, CCDC171, INPP4A, MTMR6, TMPO, CHEK2, YIPF5, CHCHD7, TPM1
Column: supp_gkr042_S3.xls-bothisoGene_ifDominant_prop_0_7-Gene_ID
Caption: Supplementary Data

Genes (659): COMMD4, NCF2, ATG3, CHTOP, CBFA2T2, FAM3C, ST6GAL1, PACS2, RBPJ, EEF1E1, TBC1D8B, MPPE1, CFAP20DC, PGK1, CXorf38, IFT57, WDFY1, EZH1, SELENOT, SSU72, ACTR8, NSMF, GOT2, UBR4, RUMY2, PRNP, ANKMY1, AP1AR, TAGLN2, SLC35F5, HLA-DMA, RBM26, MYD88, DHX9, SLC4A7, NAMPT, NDEL1, CDC25A, PRRC1, MFF, OPRL1, CAMTA2, PCNX2, ABITRAM, HCN3, CRLS1, AMT, MAPK7, DDX18, TNRC6A, EXOG, ITGB3BP, ATAD3A, VAPB, POLDIP3, RIT1, AOPEP, RIC1, KCTD3, PRKCZ, NUP188, GPR160, RSRP1, PIK3CG, PIK3R2, PRPF38B, POGLUT1, VTI1A, RPRD1A, PRDM10, STX7, ZC4H2, USP54, NBPF3, PARP12, ATP11A, XRRA1, USP9X, MECR, LYSMD3, ESD, CLINT1, NFATC2IP, INSIG2, PPA1, LILRB1, SLC2A11, GNL1, MED25, PAN3, SIRT5, RAB2A, LSM14A, USP25, ATP5F1C, PEG10, RNF149, ALAD, AGAP5, ICOSLG, PIGS, SLC39A8, MACC1, VWA8, CHD8, TMEM67, POC1A, CHD7, TWF2, CSF2RB, STT3B, PER2, SMARCA4, ILF3, CYFIP2, FNDC3B, PEA15, SUPT20H, SNAP29, SNRPA1, NDUFB5, CIAO1, PSMD14, SERINC3, DHX36, FARP2, ACTL6A, NDUFAF7, DDX27, REV1, ABCD3, STXBP6, PATL1, CD52, SLC19A1, UHRF2, TCFL5, PSMB9, SLC25A36, CREM, AGAP2, L2HGDH, EGFR, FUBP1, HNRNPA3, EIF4G3, PPM1K, IAH1, PIERCE1, RALGPS1, EIF2AK1, EBF1, FEZ2, U2AF1, SIAH1, TGFBR2, NICN1, CASP9, KIF24, SLC39A10, LRRFIP2, ARHGEF7, STRN3, SOD1, KDM3A, ING4, THOC5, RNASE4, TNFAIP8, PTPRA, INPP5D, ASB6, MALT1, NABP1, MTF2, LRP8, HBP1, MRPS14, ARL6, RPL17, USP1, EXOC7, LACC1, KMT2E, NR1H3, PPM1A, PSMD6, ACO2, LSG1, ANKRD10, WDR45, NFE2L2, DDX24, KDM2A, MBNL1, UBE2A, NFS1, RAB30, PRDM15, ANKMY2, ADNP, NOP58, WIPF1, AK2, CUL3, PITPNB, NAA50, PDHA1, STIM2, PLEKHA1, PDIA6, TIPARP, USF3, TBL1XR1, RUMY1, DYRK3, PDE12, NEO1, SLC39A6, YWHAE, CCDC183, UBE2D3, CNOT1, PSTK, PTEN, DESI2, MRFAP1, HMGN2, RNF111, RNF103, CTNND1, PGGHG, EIF5A2, SMARCE1, DDX3Y, RBM17, AGO4, DDX17, RUFY3, ALDH9A1, SDC3, DENND1A, PTAFR, IP6K2, TOP2B, ZMYM2, TADA1, RAC1, NIT1, GTPBP8, QRICH1, KANSL3, UBE4B, WSB1, RBM5, EHMT1, SMC6, WAC, TRIM32, ADAM23, STAMBPL1, C19orf12, PHKA2, ZNF638, CCDC122, SOS1, TBC1D15, FGFR1OP2, SEMA4A, MBNL3, MTR, POLR3A, DNTTIP1, THSD7B, KAT6A, KDM4C, WTAP, FNTA, NIN, NOLC1, NPR2, BCAR3, ATIC, ESYT2, PROSER1, HM13, BCL11A, NPHP3, ZNF786, HDAC4, FBXO11, GALNT2, VEZT, FNIP1, PI4KB, IRAK4, KCTD9, SF3B1, MAPK10, CD33, WRNIP1, AKAP10, CCNG1, WDR33, MRPL22, CSRP1, RPSA, ZNF341, SHQ1, DCUN1D2, KANSL1, FBXL20, RIF1, SS18, PRPF40A, RCHY1, ZFAND5, ITPR1, RNF41, ATG2B, FBXO10, ELF2, LRPPRC, ARRDC2, SECISBP2, ZNF644, MAP9, ABHD2, AHCYL2, RASGRP3, EMC3, FAAP20, SP1, SNRPG, EMSY, STAT1, RNF19A, KHDC4, RAD1, BARD1, GATAD2A, FTSJ3, CEP104, UBQLN1, ZFP64, WDR7, ING3, PBXIP1, AUTS2, RETREG2, TTC7A, TIAL1, DLD, VPS13A, LENG8, TCAIM, TLK1, BAG1, CHAF1A, TATDN2, WAPL, ERO1A, CPNE1, INPP5A, DOCK9, DELE1, FAM234B, SLC16A1, RAB1A, OPA1, MRPS27, FANCG, JADE1, PAPOLG, KIDINS220, CARS2, VCF1, DUSP14, LDLRAP1, SPECC1L, IDH1, RUNX1, NNT, TRIM62, TMEM245, GP1BA, ERMP1, ZBTB18, GPATCH2, ERCC6, RFC5, NEK2, ATP5F1E, PSMD11, ASXL1, TAGAP, ST3GAL5, BLTP1, MITD1, TUBGCP3, RCBTB2, ZNF318, ANLN, COL9A3, ZNF160, KCNQ5, TARBP1, NABP2, LIG4, DDX31, KIF3A, RNF123, TRAK1, CELSR2, CHCHD3, NXPE3, TBC1D9B, TAF4B, ARL8B, SEL1L3, ROCK2, NFYC, ARRB2, C19orf25, GLCCI1, PGAP2, PGM3, ATP5PO, DHX30, INCA1, ETNK1, DMTF1, HERC3, GCNT1, LANCL2, TBC1D14, MRPS15, XIAP, AFDN, SEC22C, NAA15, TADA3, ORC4, TRPC4AP, CREB1, FGGY, FYRD1, FAM161A, CLEC2D, ZNF44, RANBP10, NFIA, SPRTN, KLC2, CNOT2, BTBD1, SETD6, STXBP1, NBPF1, RBM45, PLCG1, TTI1, KIAA0319L, L3HYPDH, ATG16L1, ATP5F1A, SLC25A40, RNF146, SLC25A43, INTS3, PPP1R2, BCL6, PPIL2, ZNF845, BRWD1, FYTTD1, PSMD1, AP1B1, DIP2A, ARHGAP18, KDM5D, CIP2A, ZNF12, SERINC1, ELF4, PAXBP1, VDAC2, HLA-F, TPGS2, NIPAL3, TFRC, DPYSL2, GNAS, CROT, WASF1, TIA1, MPV17, GNL2, TBC1D20, CDK12, INSIG1, CDC50A, NF1, FHIP2A, NR4A1, ZBTB10, HDLBP, ZBED8L, TYW3, TRIM27, ARF3, GAB3, KMT5A, SKI, KBTBD8, RFT1, ZBTB14, SUFU, FANCD2, RNF112, MRPL10, NCALD, ARID2, ACSL5, AMY2B, RABGAP1, AUH, DAP3, PPM1B, SLC25A51, OXA1L, VPS36, ZSCAN21, SPATA2, GRHL1, NUDT7, XPNPEP1, TMEM183A, ACBD3, ZACN, SF1, SYPL1, PRR29, ZNF789, DDHD2, TRIM7, HCLS1, PDK1, SYF2, FOXP1, STPG1, PRKAR1A, CEP89, MAP4K3, TARS2, BCORL1, EIF5A, TMEM59, TRNT1, RBM39, GOLIM4, ME2, RIMS3, SRCAP, MTRFR, PALD1, RAP1GDS1, EPM2A, EMC1, CCN5, PUM2, CTBS, TMA7, RBAK, MAP4K4, POLR2B, UPRT, MON1A, PHC3, UBE2J2, FCHSD2, LPGAT1, EIF2B5, BSDC1, SIRT1, BUB3, ATXN10, BRD1, GIT2, ELMO2, CAP1, ELF1, DKC1, SUMF1, HJURP, TAF5L, GANC, TM9SF3, UBR2, MRS2, FCRLA, DCAF10, RAP2A, GABBR1, ZNF90, SEC63, TTC21B, DENND1B, RAP1B, OGA, CEP170, YPEL5, GPN2, PPFIA1, FAM91A1, U2SURP, NOTCH2, ACP3, HNRNPU, FGR, PPP2CA, MARF1, GYG1, POLL, RC3H1, FXR1, TRIM24, SAFB, ECT2, GBA1, SPOCK1, LAPTM4A, AGFG1, MYCBP2, GANAB, USP30, PELI1, ZNF609, TUT1, NME4, PPP1R21, PRPF38A, KATNAL1, CNOT6L, C6orf136, TXNDC15, NCAPH, TSPAN14, SLC44A2, BUB1, ERGIC1, CSNK1A1, IFNLR1, HLA-DPA1, DNAJC1, KDM1B, CEP135, LMLN, RAB3GAP1
Column: supp_gkr042_S2.xls-isoUniqueEnrichRegion_0_8-Gene_ID; supp_gkr042_S2.xls-isoUnique_ifDominant_prop_0_8-Gene_ID
Caption: Supplementary Data

Paper: PMC3089486 (part 2 of 3)
